Paper: PMC11381814
Gene lists read by software from the paper's tables and supplementary files (Rummagene). Names were converted to human gene symbols, whatever the organism studied; row order is not kept.

Column: mmc1.pdf-1-Unnamed_13
Genes (6): FBXW7 JUN KMT2C KMT2D NBN PDGFRA

Column: mmc1.pdf-3-ABCB1
Genes (18): APC ATRX BCL2L2 BRCA2 CCN6 CDA CHD2 CTLA4 DICER1 ENG ERCC2 FANCA FGF10 FH GABRA6 GRIN2A HEY1 ICOSLG

Column: mmc1.pdf-3-ABL1
Genes (18): APC2 AURKA BCL6 BRD3 CCND1 CDC73 CHD4 CTNNA1 DIS3 EP300 ERCC3 FANCC FGF14 FLCN GATA1 GRM3 HGF IDH1

Column: mmc1.pdf-3-ABL2
Genes (18): APEX1 AURKB BCOR BRD4 CCND2 CDH1 CHEK1 CTNNB1 DKK3 EPAS1 ERG FANCD2 FGF19 FLT1 GATA2 GSK3B HIF1A IDH2

Column: mmc1.pdf-3-ABRAXAS_1
Genes (18): AR AUTS2 BCORL1 BRIP1 CCND3 CDK12 CHEK2 CUL3 DNMT1 EPCAM ERRFI1 FANCE FGF23 FLT3 GATA3 GSTP1 HLA-A IFNGR1

Column: mmc1.pdf-3-ACVR1_B
Genes (17): ARAF AXIN1 BCR BTG1 CCNE1 CDK4 CIC CXCL8 EPHA3 ESR1 FANCF FGF3 FLT4 GATA4 H1-2 HLA-B IFNGR2

Column: mmc1.pdf-3-AGO1
Genes (18): ARFRP1 AXIN2 BIRC3 BTK CD274 CDK6 CORO2A CYLD DOT1L EPHA5 ETS2 FANCG FGF4 FOXA1 GATA6 H2BC5 HLA-C IGF1

Column: mmc1.pdf-3-AKT1
Genes (16): ARID1A AXL BLK C8orf34 CD34 CDK8 DPYD EPHA6 ETV1 FANCI FGF6 FOXL2 GEN1 H3-3A HNF1A IGF1R

Column: mmc1.pdf-3-AKT2
Genes (17): ARID1B B2M BLM CALR CD44 CDKN1A CRKL CYP2C8 EPHA7 ETV4 FANCL FGF7 FOXO1 GLI1 H3-5 HOXB13 IGF2

Column: mmc1.pdf-3-AKT3
Genes (18): ARID2 BAP1 BMP2 CARD11 CD74 CDKN1B CRLF2 CYP2D6 EED EPHB1 ETV5 FANCM FGFR1 FOXP1 GNA11 H3C2 HRAS IKBKE

Column: mmc1.pdf-3-ALK
Genes (18): ARID5B BARD1 BMP4 CASP8 CD79A CDKN2A CSF1 DAXX EGFR ERBB2 ETV6 FAS FGFR2 FRS2 GNA13 HAMP HSD3B1 IKZF1

Column: mmc1.pdf-3-ALOX12_B
Genes (16): ASXL1 BCL2 BMPR1A CBFB CD79B CDKN2B CSF1R EIF1AX ERBB3 EWSR1 FAT1 FGFR3 FUBP1 GNAQ HAVCR2 IL13

Column: mmc1.pdf-3-AMER1
Genes (18): ATM BCL2L1 BRAF CBL CD80 CDKN2C CSF3R DDR1 EIF4A2 ERBB4 EZH2 FBXW7 FGFR4 FUS GNAS HCK HSPB1 IL1A

Column: mmc1.pdf-3-AP3B1
Genes (18): ATR BCL2L11 BRCA1 CBLB CD86 CEBPA CTCF DDR2 EMSY ERCC1 F2R FCGR2B FGR FYN GREM1 HDAC2 ICOS IL4

Column: mmc1.pdf-4-IL6
Genes (17): JAK1 KMT2A LRP1B MAX MITF MT2A NAA11 NOS2 NTRK1 PAX5 PHF6 PMS1 PRKAA1 PTTG1 RANBP2 RICTOR SF3B1

Column: mmc1.pdf-4-IL7R
Genes (18): JAK2 KMT2B LYN MCL1 MKI67 MTHFR NAB2 NOS3 NTRK2 PAX7 PIK3C2B PMS2 PRKACA PXDNL RARA RIPK4 SCN8A SIK1

Column: mmc1.pdf-4-INHBA
Genes (17): JAK3 KMT2C LZTR1 MDC1 MLH1 MTOR NBN NOTCH1 NTRK3 PAX8 PIK3C2G PNRC1 QKI RASA1 RIT1 SDHA SKP2

Column: mmc1.pdf-4-INPP4A
Genes (18): JUN KMT2D MAGI2 MDM2 MLH3 MTRR NCOA2 NOTCH2 NUP93 PBRM1 PIK3C3 POLD1 PRKCI RAC1 RASAL1 RNASEL SDHAF2 SLC28A3

Column: mmc1.pdf-4-INPP4B
Genes (15): KDM5A KRAS MDM4 MMP1 MUC16 NCOA3 NUTM1 PDCD1 PIK3CA POLE PRKDC RAD21 RB1 RNF43 SDHB

Column: mmc1.pdf-4-INSR
Genes (17): KDM5C LAG3 MAP2K2 MED12 MMP7 MUC5B NCOR1 NOTCH4 OXSR1 PIK3CB POLE4 PRKN RAD50 RBM10 ROBO2 SDHC SLCO1B1

Column: mmc1.pdf-4-IP6K1
Genes (17): KDM6A LATS1 MEF2B MPL MUTYH NEIL1 NPM1 PAK1 PDGFB PIK3CD PPARG PRSS8 RAD51 RECQL ROS1 SDHD SLIT2

Column: mmc1.pdf-4-IRF1
Genes (17): KDR LATS2 MAP3K1 MEN1 MPO MYB NF1 NQO1 PAK3 PDGFRA PIK3CG PPP2R1A PSMD4 RAD51B RECQL4 SEMA3C SLX4

Column: mmc1.pdf-4-IRF2
Genes (16): KEAP1 LCK MET MRE11 MYC NF2 NR1I2 PAK5 PDGFRB PIK3R1 PPP2R2A PTCH1 RAD51C REL RPS6KB1 SMAD2

Column: mmc1.pdf-4-IRF4
Genes (16): KEL LGALS3 MGA MSH2 MYCL NFE2L2 NR4A3 PALB2 PDK1 PIK3R2 PRDM1 PTEN RAD51D RET RPS6KB2 SMAD3

Column: mmc1.pdf-4-IRS2
Genes (17): KIT LIG4 MAPK1 MGME1 MSH3 MYCN NFKB1 NRAS PAPPA2 PDPK1 PIM1 PRDX1 PTGS2 RAD52 REV3L RPTOR SMAD4

Column: mmc1.pdf-4-ITGB2
Genes (17): KLF4 LIN28B MAPK3 MGMT MSH6 MYD88 NFKBIA NRG1 PARP1 PEG3 PLCG2 PRDX6 PTPN11 RAD54L RHEB RSF1 SETBP1

Column: mmc1.pdf-4-ITGB6
Genes (17): KLHL6 LMO1 MAPK4 MIF MST1R MYOD1 NKX2-1 NSD1 PAX3 PGR PLK2 PREX2 PTPRD RAF1 RHOA RUNX1 SETD2

Column: mmc1.pdf-5-SMARCD_1
Genes (5): SRSF2 TCF7L1 TNFAIP3 TSHR XRCC2

Column: mmc1.pdf-5-SOCS1
Genes (5): STAT3 TERT TNFRSF9 U2AF1 XRCC5

Column: mmc1.pdf-5-SOD2
Genes (5): STAT4 TET1 TOP1 UGT1A1 YES1

Column: mmc1.pdf-5-SOX10
Genes (5): STAT6 TET2 TOP2A UMPS YWHAE

Column: mmc1.pdf-5-SOX17
Genes (5): STK11 TFE3 TP53 VEGFA ZBTB2

Column: mmc1.pdf-5-SOX2
Genes (5): SUFU TGFB1 TPMT VHL ZFHX4

Column: mmc1.pdf-5-SOX9
Genes (5): SUZ12 TGFBR2 TRAF3 WRN ZNF217

Column: mmc1.pdf-5-SPEN
Genes (5): SYK TIGIT TRAF7 WT1 ZNF703

Column: mmc1.pdf-5-SPTA1
Genes (5): TAOK1 TMPRSS2 TSC1 XPO1 ZRSR2
